Paper: PMC5372339
Gene lists read by software from the paper's tables and supplementary files (Rummagene). Names were converted to human gene symbols, whatever the organism studied; row order is not kept.

Column: 13058_2017_812_MOESM1_ESM.xlsx-Add_file_1a-Unnamed_1
Caption: in the TCGA dataset [9]. The RPPA data can be found in Additional file **1**  a Log2-transformed and median-centered RPPA data. b Molecular classifications of the 425 Oslo2 tumors. c Pearson correlation values and corresponding p-values calculated for correlation between each molecular subtype level and each COCA cluster by giving 0/1 numerical values to the binary categorical variables. d PAM50 distribution in total number and percentage in each of the six COCA clusters. e P-values for association between each of the six COCA clusters and clinical/molecular classification of the tumors (chi-squared association test). The p-values are Bonferroni-corrected for multiple testing. f miRNAs significantly differentially expressed (Benjamini-Hochberg adjusted p-value <0.01 and log2 |fold-change| >1) between luminal A samples in COCA cluster 1 and COCA cluster 4. g Annotation of the 1808 genes that were correlated with the 71 miRNAs differentially expressed between luminal A tumors in COCA cluster 1 versus COCA cluster 4 (absolute Spearman correlation >0.4). h Pathways enriched among the 850 genes upregulated in luminal A tumors in COCA cluster 4. i miRNAs differentially expressed between luminal A tumors in COCA cluster 1 vs COCA cluster 4 and predicted target genes that were among the proteins differentially expressed between luminal A tumors in COCA cluster 1 vs COCA cluster 4. ﻿j﻿ Comparison of the composition of RPPA-defined subtypes in luminal A tumors separated on miRNA expression. The RPPA subtype data are taken from [9].(XLSX 871 kb)
Genes (118): ACACA, AKT1, AKT1S1, ANXA1, AR, ARAF, BAK1, BAX, BCL2, BCL2L1, BCL2L11, BECN1, BID, BIRC2, BRAF, CASP3, CASP7, CASP8, CASP9, CAV1, CCNB1, CCND1, CCNE1, CDH1, CDH2, CDH3, CDK1, CDKN1B, CHEK1, CHEK2, CLDN7, COL6A1, CTNNA1, CTNNB1, DIABLO, DVL3, EEF2, EEF2K, EGFR, EIF4E, EIF4EBP1, ERBB2, ERBB3, ERCC1, ERRFI1, ESR1, FN1, FOXO3, GAB2, GATA3, GSK3A, GSK3B, IGF1R, IGFBP2, INPP4B, IRS1, JUN, KDR, KIT, KRAS, MAP2K1, MAPK1, MAPK14, MAPK9, MAPT, MET, MRE11, MSH2, MSH6, MYC, NCOA3, NF2, NFKB1, NOTCH1, NOTCH3, PARK7, PARP1, PCNA, PDK1, PECAM1, PGR, PIK3CA, PIK3R1, PRKAA1, PRKCA, PTCH1, PTEN, PTGS2, PTK2, PXN, RAB25, RAD50, RAD51, RAF1, RB1, RPS6, RPS6KA1, RPS6KB1, SHC1, SMAD1, SMAD3, SMAD4, SNAI1, SRC, STAT3, STAT5A, STMN1, SYK, TP53, TP53BP1, TSC2, VASP, WWTR1, XIAP, XRCC1, YAP1, YBX1, YWHAE

Column: 13058_2017_812_MOESM1_ESM.xlsx-Add_file_1i-Unnamed_4
Genes (5): CASP9, GATA3, PRKAA1, RAD51, RPS6KA1
